Paper: PMC3198934
Gene lists read by software from the paper's tables and supplementary files (Rummagene). Names were converted to human gene symbols, whatever the organism studied; row order is not kept.

Column: 1465-9921-12-130.nxml--Markers
Caption: This comparison demonstrated that there were significantly more (p < 0.00**3**)  Quantification of inflammatory cell markers and S100A4-stained cells in the basal epithelium and Rbm; data expressed as medians and rangesS100A4CD4CD8CD19CD11cCD68NES100
Genes (6): CD19 CD4 CD68 CD8A ELANE S100A4
